Paper: PMC4796382
Source: Rummagene, which extracts columns of genes from supplementary tables. Genes are given as human symbols even where the study used another organism, and not in the table's order.

Column: 10822_2016_Article_9896.nxml--Unnamed_0
Caption: Tables 2 and **3**  Test results for the complete Sutherland benchmark\documentclass[12pt]{minimal} \usepackage{amsmath} \usepackage{wasysym} \usepackage{amsfonts} \usepackage{amssymb} \usepackage{amsbsy} \usepackage{mathrsfs} \usepackage{upgreek} \setlength{\oddsidemargin}{-69pt} \begin{document}$$\tau$$\end{document}τACHEBZRCOX2THRACEDHFRGPBTHER
Genes (5): ACE ACHE DHFR GYPB MT-CO2
